Paper: PMC6675666
Gene lists read by software from the paper's tables and supplementary files (Rummagene). Names were converted to human gene symbols, whatever the organism studied; row order is not kept.

Column: v1.xml-Table_1-Gene
Genes (6): CYP2R1, GC, SEC23A, CYP24A1, DHCR7, AMDHD1

Column: v1.xml-Table_3-Gene
Genes (7): GC, OCA2, DHCR7, AMDHD1, CYP24A1, SEC23A, CYP2R1
